Paper: PMC8849052
Source: Rummagene, which extracts columns of genes from supplementary tables. Genes are given as human symbols even where the study used another organism, and not in the table's order.

Column: spectrum01328-21_supp_5_seq9.xlsx-Overexpression_screen-Unnamed_1; spectrum01328-21_supp_5_seq9.xlsx-Schematic-Unnamed_0
Genes (116): ABLIM3 ADIRF AP3S1 ARPP21 BAG3 BANF1 BOLA2 BPIFB2 BRD9 BRK1 CAV1 CAV2 CAVIN1 CLU COMMD4 DAB2 DBNDD1 DDX21 DHRS2 DNAJB4 DPP4 DYNLT3 EDF1 ESRRB EXOSC6 EXOSC8 FABP1 FAHD1 FGL1 FHIT FHL2 FHL3 FKBP1A FOXK1 FUBP3 GET4 GHITM GNAQ GNG7 GPC3 GRAMD4 GSK3B HINT1 HLTF HNRNPA3 HNRNPD IFI30 IFI35 IGF2BP1 INTS4 ITIH2 JMJD6 LGALS3BP LSM3 LSM6 MARCKSL1 MCTS1 MPC2 MRPL38 MRPL39 MRPL49 MSH6 MSMO1 MSN NEDD8 NPM1 NUCKS1 PCBD1 PCNP PCSK9 PELO PES1 PFDN6 PGAM5 PLGRKT PPIH PRDX3 PSMA2 PSMB1 RARRES2 RBPMS RPL27A RPL29 RPL38 RPS8 S100A11 SAA4 SAP18 SCOC SDHD SH3BGRL2 SH3BGRL3 SLC31A1 SNRPA SNRPD1 SRSF7 STAM SUB1 SUN2 SUPT6H TAF10 TAF15 THYN1 TMSB4X TOLLIP TRIM47 UBA5 UBE2V1 UBE2V2 UFM1 VNN1 WDR3 ZFR ZNF207 ZNF609 ZYX
